Source: Rummagene, which extracts columns of genes from supplementary tables. Genes are given as human symbols even where the study used another organism, and not in the table's order.

Genes (201): ABCD2, ACSL6, ADAM28, ADAMTS3, ADRA1B, AFF1, AFF4, AGRN, AIFM3, AKAP12, ANKRD29, APBB2, APCDD1, ARHGAP32, ARID3B, ARMH4, BLTP3A, BTBD9, BTRC, C14orf132, C2CD2L, CALB1, CAMKK1, CAMTA1, CARTPT, CBX7, CCDC50, CCK, CCSER2, CD8A, CILK1, CPNE5, CPT1A, CYB561, DAAM2, DBH, DDC, DENND5B, DGCR2, DIO2, DMRT3, DNAH10, DNAJC12, DNAJC17, DOCK10, DOCK5, EMB, EN1, EN2, EPHA10, FOXO1, GATA3, GCH1, GJC1, GNB4, GPR26, GREM1, GRK3, HEG1, HIPK1, HOXB4, HSD17B6, IRX4, ITPKA, JMJD1C, KCNA1, KCNS1, KCTD10, KIAA1217, KIF1B, KIT, KLHDC8B, KLHL24, KMT2A, KSR1, KSR2, LGI3, LHX3, LHX9, LINGO3, LINS1, LMX1A, LUZP1, MAFB, MAL2, MAP1A, MC5R, MEGF11, MOB3B, MTUS2, NDNF, NECAB1, NEFH, NEFL, NEFM, NF1, NGB, NIPA1, NPAS2, NPS, NR4A2, NRP2, NTNG2, NTS, NWD2, NXPH3, OPRD1, OSBPL9, P2RY11, PATJ, PAX7, PCDHB4, PDGFD, PDYN, PDZD2, PI4KA, PIGO, PIRT, PITPNM2, PLEKHA2, PLXNA2, PMAIP1, PPP1R16B, PPP1R3D, PREX2, PRKCB, PRKD3, PROK1, PROKR1, PRRC2B, PSD3, PSEN1, PSKH1, PTPN7, RAB36, RAB3B, RADIL, RAPGEF1, RGS2, RGS6, RPH3A, RPRM, RSPH1, RTKN2, RUNX3, RXFP1, SASH1, SCD, SCG2, SCN2A, SCN8A, SECISBP2L, SELENOI, SETD2, SHISAL1, SHOX, SIGLEC1, SIX3, SLC12A5, SLC18A2, SLC1A4, SLC23A2, SLC38A1, SLC6A4, SLC7A1, SLC7A14, SLC7A5, SLC9A1, SND1, SOX14, SPECC1L, SPP1, SPRY3, SRC, ST8SIA6, STC1, STK32B, SYNJ1, SYT2, TAF1, TAL2, TBC1D13, TH, THSD7A, TMEFF2, TMEM200A, TNR, TPH2, TRAPPC9, TRHR, TRIM2, TRPV4, UBR3, UBR4, UNCX, USP32, UTRN, VAMP1, VIP, ZDHHC8, ZNF783
Column: 12864_2023_9342_MOESM7_ESM.xlsx-DEGs_identified_in_RA_vs_RD-Unnamed_7
Caption: 1.7% located in the downstream of gene, and 18.2% located in the exon (Table **S7**)  Supplementary Material 7

Genes (1055): AASDH, ABCC5, ABCC8, ABCD2, ABHD17B, ACACA, ACACB, ACMSD, ACSL6, ACTR3B, ADAMTS2, ADAMTS4, ADCY8, ADD1, ADGB, ADGRE3, ADGRV1, ADRA1A, ADRA1B, ADRA2A, ADRA2B, ADRA2C, ADTRP, AFAP1L1, AFDN, AFF3, AFF4, AGAP2, AGPAT1, AGXT, AHNAK2, AHR, AIFM2, AIFM3, AK5, AK7, AKAP12, AKR1B10, ALDH3A2, ALDH3B1, ALOX5, AMD1, AMDHD2, ANGPT1, ANGPT4, ANGPTL4, ANK1, ANKFN1, ANKRD13A, ANKRD29, ANKRD44, ANKRD66, ANO4, ANXA6, AP1S2, APBB2, APCDD1, ARFGEF2, ARFGEF3, ARHGAP20, ARHGAP30, ARHGAP45, ARHGEF18, ARHGEF7, ARMC3, ARMH4, ARPP21, ARRDC2, ARSD, ARX, ASB1, ASB2, ASL, ATP1A1, ATP1B1, AXIN1, B3GALT5, B3GAT2, BAG1, BANK1, BARHL1, BCAS1, BCAT1, BCL7A, BDNF, BEGAIN, BHLHE22, BIN1, BLTP3A, BMP8B, BOK, BPIFB4, BSX, BTBD9, BTK, BTN1A1, C10orf90, C1QTNF1, C1S, C1orf216, C21orf58, C2CD2, C2orf66, CA4, CA6, CACNA1E, CACNA1G, CACNA1S, CACNA2D3, CACNG5, CALB1, CALML4, CAMK1G, CAMKK1, CAMTA1, CAP2, CARNS1, CBFA2T3, CBLN1, CBLN4, CBX7, CCBE1, CCDC146, CCDC149, CCDC166, CCDC170, CCDC180, CCDC181, CCDC50, CCDC89, CCK, CCSER2, CD200, CD5, CD58, CD59, CD83, CD8A, CDC14B, CDC20, CDH19, CDHR4, CDK19, CELF3, CENPF, CENPO, CEP57L1, CERKL, CFAP126, CFAP161, CFAP210, CFAP251, CFAP43, CFAP44, CFAP45, CFAP52, CFAP54, CFAP61, CFAP69, CFAP74, CFAP99, CFTR, CGN, CHN1, CHRM4, CHRNA2, CHRNA7, CHRNB3, CHST1, CHST8, CHST9, CILK1, CILP, CIMAP3, CLASP2, CLCA2, CLCN1, CLDN11, CLEC14A, CLEC19A, CLEC3A, CLEC3B, CLMP, CLYBL, CNKSR3, CNP, CNTFR, CNTN4, CNTNAP5, COG6, COL1A1, COL25A1, COL26A1, COL8A1, COL9A2, COLEC11, COLQ, COMP, CORIN, CORO2A, CPA6, CPD, CPLANE1, CPNE2, CPNE5, CPNE9, CPT1A, CR2, CRB1, CREB3L1, CREB5, CREG2, CRISPLD1, CRYBA2, CRYBB2, CSRP2, CTNNA3, CTTNBP2, CUBN, CUL4A, CYB561, CYBB, CYP19A1, CYP21A2, CYP26C1, CYP27A1, DAAM2, DAB1, DAW1, DBX2, DCAF6, DCP1A, DDC, DENND1A, DENND5B, DEPTOR, DEUP1, DGCR2, DGKH, DGKZ, DHX35, DIO2, DISP2, DLG5, DLK1, DLX1, DLX2, DLX5, DMRT3, DNAAF1, DNAAF6, DNAH3, DNAH5, DNAI2, DNAI4, DNAJB13, DNAL1, DNM3, DOCK10, DOT1L, DPEP1, DPH1, DPP4, DPY19L1, DRAXIN, DRC1, DRC7, DSC1, DSCAM, DSEL, DUSP16, DUSP5, ECI1, EDN2, EDN3, EEIG1, EEIG2, EFHC2, EGR1, EGR3, EHBP1, EHD4, EHHADH, EIF4E3, ELFN1, ELOVL6, EMB, EMILIN3, EMX2, EN1, ENDOG, ENOX1, ENPP1, ENPP2, ENTPD2, ENTPD3, ENTREP2, EPB41L2, EPB41L3, EPHA10, EPHB1, EPHB2, EPS8, EPSTI1, ERC2, ERMN, ERN1, ESCO2, ESR2, ESRRB, ETV1, EVX1, EYS, F3, F7, FA2H, FAABTP, FAM107A, FAM110A, FAM181A, FAM217B, FAM3D, FAM78A, FAM81A, FAM81B, FANCE, FARP1, FBLIM1, FBLN5, FBXL2, FBXO2, FCGBP, FGF4, FGF8, FGF9, FIGN, FLI1, FLRT2, FLT1, FLT4, FOXA1, FOXD3, FOXG1, FOXO1, FOXP2, FREM2, FRMPD2, FRRS1, FRRS1L, FST, FZD10, GAB1, GABRA2, GABRA5, GABRA6, GABRD, GABRG3, GABRP, GAL, GALNT14, GALNT18, GAP43, GATA2, GBP1, GCK, GDPD5, GFRAL, GGH, GIGYF2, GJA3, GJC1, GLA, GLIPR1, GLRA1, GLT1D1, GLUD2, GNB4, GNG2, GNRH1, GPC1, GPCPD1, GPM6A, GPR139, GPR153, GPR156, GPR179, GPR26, GPR63, GPRC5B, GRAP2, GREM1, GRIA2, GRIN2B, GRK3, GRM1, GRM5, HACD4, HAPLN1, HAPLN2, HCRT, HEPACAM2, HES1, HHATL, HIF1A, HLCS, HMCN1, HMGCLL1, HMOX1, HOATZ, HOXA2, HOXA3, HOXA4, HOXA5, HOXB1, HOXB2, HOXB3, HOXB4, HOXC4, HOXD4, HPGD, HR, HRH3, HSD17B11, HSD17B2, HSPA12A, HSPB1, HSPB7, HTR3A, HTR4, HYCC1, HYDIN, ID2, IFT57, IGSF9B, IKZF1, IL10RA, IL12RB1, IL1R1, IL1RAP, IL21R, IL22RA1, IL6ST, IMPG2, INCENP, INTU, IP6K3, IQCH, IQCK, IQUB, IRAG2, IRX4, ISL1, ISLR2, ITGA4, ITGA8, ITGAV, ITGB3, ITGB8, ITPR1, ITPR2, ITPRIP, ITSN2, JAM3, JAML, JAZF1, JCAD, JMJD1C, JMJD6, KANK1, KANK4, KCNA1, KCNA3, KCNG3, KCNH7, KCNH8, KCNJ2, KCNJ3, KCNJ4, KCNJ6, KCNK16, KCNS1, KCNS2, KCTD10, KCTD16, KCTD21, KCTD7, KCTD8, KCTD9, KDSR, KERA, KHDRBS3, KIAA1210, KIAA1217, KIF1B, KIF25, KIF5C, KIFBP, KIT, KL, KLF2, KLHDC8B, KLHL1, KLHL24, KLHL6, KMT2A, KPNA1, KRT75, KSR1, LAMB4, LARP6, LBX1, LCOR, LDHD, LDLRAD1, LETM1, LGALS8, LGI2, LGI3, LHCGR, LHX3, LHX6, LHX9, LIMCH1, LIMK1, LINGO1, LIPG, LMNTD1, LMO7, LMTK1, LONRF2, LRCH1, LRCH3, LRGUK, LRIT3, LRRC2, LRRC3B, LRRC55, LRRC75A, LRRC9, LRRIQ1, LRRK1, LUZP1, LY75, MAFA, MAL2, MALT1, MAP1A, MAP4K5, MASP1, MATN1, MBL2, MBOAT1, MBP, MC5R, MCM10, MEF2A, MEIG1, MEIS2, MEP1A, MET, MEX3C, MFRP, MFSD2A, MGAM, MGAM2, MGAT3, MIP, MMP16, MMP27, MMP9, MMRN1, MMS22L, MN1, MOB3B, MOB3C, MOSPD2, MOXD1, MPZ, MST1R, MSTN, MTCL2, MTCL3, MTFR1, MTHFD1L, MTHFD2L, MTHFSD, MTMR10, MTMR9, MTUS1, MUC5B, MXRA7, MYB, MYCL, MYO15B, MYO18B, MYO1A, MYO1D, MYOT, MYRF, MYZAP, NATD1, NAV3, NBEAL1, NCALD, NCAPG, NCF2, NCOA3, NDNF, NEBL, NECAB1, NEFH, NEFL, NEFM, NEURL1B, NEXMIF, NEXN, NF1, NFAM1, NFASC, NGB, NHLRC1, NIPA1, NIPAL3, NIPAL4, NKIRAS1, NKX1-1, NKX2-1, NKX6-2, NMB, NMBR, NME7, NMRK2, NOG, NPAS2, NPPA, NPR1, NPSR1, NPTXR, NPY2R, NR1D1, NR2E1, NR2F1, NR4A2, NR4A3, NRAP, NRGN, NRN1L, NRSN2, NSMF, NTN3, NTNG1, NTNG2, NTRK1, NTS, NUAK1, NUP153, NWD2, NXF1, NXPH2, NXPH3, NYAP2, OBSL1, ODAD2, OLFM1, ONECUT2, OPN4, OPRM1, OSBPL9, OSGIN2, OSMR, OSTN, OTOP1, OTUD7B, P2RY1, P2RY11, PACS2, PADI3, PALM2AKAP2, PAPPA2, PARD3B, PARD6A, PARP4, PATJ, PAX9, PBK, PCDHB4, PCMTD2, PCSK4, PDE1A, PDGFC, PDGFD, PDS5B, PDYN, PDZD2, PDZRN4, PFKFB2, PGR, PHACTR1, PHF7, PI15, PI4KA, PIK3R5, PIMREG, PIRT, PITPNM3, PITX2, PKIB, PLA2G10, PLAAT1, PLAT, PLCL1, PLCXD3, PLD5, PLEKHA5, PLEKHA7, PLEKHD1, PLEKHG1, PLEKHG4B, PLEKHH2, PLP1, PLPPR1, PLPPR4, PLPPR5, PLS3, PLSCR5, PLXNB2, PMAIP1, PMP2, PNPLA1, PODN, POU3F2, PPARGC1A, PPEF1, PPEF2, PPIL6, PPL, PPP1R16B, PPP1R17, PPP1R1A, PPP1R1B, PPP1R3D, PRAM1, PRDM12, PRDM8, PRICKLE1, PRIMA1, PRKCQ, PRKD3, PRKG1, PROKR1, PRR16, PRR29, PRR5L, PRRG1, PRSS35, PSD3, PSEN1, PSKH1, PTCHD1, PTK2B, PTPDC1, PTPN11, PTPN22, PTPN7, PTPRR, QKI, QRICH2, R3HDM1, RAB17, RAB36, RAB3B, RAB3IL1, RAB9B, RALGAPA2, RAPGEF1, RASA2, RASAL1, RASD1, RASD2, RASGRP3, RASL11B, RASSF6, RBM20, RBM33, RC3H1, RCN1, REEP3, RERG, RET, RFTN1, RFX2, RGS1, RGS12, RGS17, RGS20, RGS22, RHBDD1, RHOU, RHPN1, RIBC2, RIMKLB, RIN3, RLBP1, RMDN3, RNF43, RNPEPL1, RORB, RPE65, RPRM, RRAD, RSPH1, RSPH9, RSPO1, RSPO3, RSPO4, RUMY1, RXFP1, S100A1, S100A10, S100B, S1PR3, SANBR, SASH1, SASH3, SAXO2, SCD, SCEL, SCG2, SCG3, SCML4, SCN2A, SCN4B, SCN8A, SEC31B, SECISBP2L, SEL1L, SELENOI, SEMA3A, SEMA3B, SERPINI1, SETD7, SFRP2, SFTPA1, SGK2, SH2D5, SH3BGRL, SH3BGRL2, SH3TC1, SHH, SHISA2, SHISAL1, SHOX, SIX3, SIX6, SLAMF8, SLBP, SLC12A2, SLC13A3, SLC16A1, SLC16A5, SLC17A6, SLC18A1, SLC18A2, SLC19A1, SLC24A2, SLC25A21, SLC26A4, SLC30A3, SLC35D3, SLC37A1, SLC38A4, SLC39A6, SLC45A4, SLC46A3, SLC6A12, SLC6A14, SLC6A17, SLC6A4, SLC6A6, SLC6A7, SLC9A7, SLCO1C1, SLITRK3, SLK, SLMAP, SMAD3, SMAD4, SMIM24, SMURF1, SNCA, SNX8, SOD3, SORT1, SOX10, SOX11, SOX30, SOX9, SP9, SPAG8, SPART, SPATA18, SPATA4, SPECC1L, SPHKAP, SPSB4, SPTLC3, SRD5A2, SRGAP3, SRL, SRPK1, SRXN1, SSH1, SSPN, SSUH2, SSX2IP, ST6GAL2, ST6GALNAC5, ST8SIA2, STAC2, STC1, STEAP2, STEAP4, STIMATE, STK32B, STMND1, STOX1, STRN, STXBP4, STXBP5L, SULF1, SULF2, SYNJ2, SYT1, SYT10, SYT13, SYT2, SYT6, SYT7, SYT9, TAC1, TACR1, TACR3, TAF1, TAFA2, TAOK1, TBC1D13, TBC1D2, TBKBP1, TBXT, TCAP, TCF7L2, TCIRG1, TCTN2, TEKT1, TEKT3, TEKT4, TENT5C, TESK2, TEX55, TFAP2D, TGM5, TH, THBS1, THBS3, THSD7A, TICAM1, TIMELESS, TIPE3, TJP1, TJP3, TLL2, TLX3, TMC2, TMC5, TMEFF2, TMEM129, TMEM132A, TMEM163, TMEM17, TMEM200A, TMEM40, TMEM41B, TMEM61, TMEM74, TMEM86A, TMOD3, TMTC4, TNFRSF19, TNFSF15, TOX, TP73, TPCN2, TPD52L1, TPH2, TRAF3, TRAF3IP2, TRAK1, TRAPPC9, TRIM2, TRIM45, TRIM54, TRMT9B, TRPC3, TRPC6, TSHZ2, TTBK2, TTC29, TWF1, TYRP1, UGT8, ULK4, UMODL1, USP20, USP31, USP32, USP6NL, UTRN, UTS2B, VAMP1, VAV1, VIL1, VIM, VIP, VSX2, VTCN1, VWA5A, VWA5B1, VWF, WASF1, WASF2, WDFY1, WDR17, WDR93, WNT16, WNT2B, WSCD1, XDH, XK, XRRA1, YJEFN3, YPEL2, ZCCHC24, ZDHHC20, ZDHHC8, ZEB2, ZFYVE16, ZIC2, ZIC3, ZMAT4, ZNF366, ZNF398, ZNF474, ZNF536, ZNF831, ZSCAN2
Column: 12864_2023_9342_MOESM7_ESM.xlsx-DEGs_identified_in_RD_vs_RI-Unnamed_7
Caption: 1.7% located in the downstream of gene, and 18.2% located in the exon (Table **S7**)  Supplementary Material 7

Genes (588): ABCC1, ABHD17B, ABI3BP, ACMSD, ADAMTS2, ADAMTS3, ADAMTS4, ADCY8, ADGB, ADGRV1, ADM, ADPRHL1, AFAP1L1, AFDN, AFF3, AGAP2, AGPAT1, AGRN, AHDC1, AK5, AK7, ALDH3A2, ALDH3B1, ANGPTL4, ANKFN1, ANKRD2, ANKRD34C, ANKRD66, AP1S2, APOH, ARHGAP26, ARMC3, ARPP21, ARV1, ARX, ASB1, ASL, ASTN2, ATP1B1, AXIN1, B3GALT5, BAG3, BARHL1, BCAS1, BHLHE22, BMP8B, BOK, BSN, BSX, BTN1A1, C1QTNF3, C1S, C1orf216, C21orf58, C2CD2, C2CD3, CACNA1E, CACNA1G, CACNA1S, CACNG3, CACNG5, CALB1, CALML4, CAMK1G, CAMK4, CARNS1, CBFA2T3, CBLN1, CCAR2, CCBE1, CCDC146, CCDC149, CCDC166, CCDC170, CCDC180, CCDC89, CCK, CD5, CDC20, CDH19, CDHR4, CDKN2B, CENPF, CEP57L1, CERKL, CERS4, CFAP126, CFAP161, CFAP210, CFAP251, CFAP43, CFAP44, CFAP45, CFAP52, CFAP61, CFAP69, CFAP74, CFTR, CHGB, CHRM4, CHRNA2, CHRNA7, CIMAP3, CLCA2, CLEC14A, CLEC19A, CLMP, CLYBL, CNKSR3, CNMD, CNP, COL8A1, COLQ, COMP, CORIN, CPA6, CPNE5, CRACD, CRB1, CRH, CRISPLD1, CRNN, CROCC, CRYAB, CRYBA2, CSRP2, CTTNBP2, CUBN, CYP26C1, CYP27A1, CYTL1, DAAM2, DAW1, DBH, DBN1, DBX2, DCAF6, DDC, DENND1A, DEPTOR, DEUP1, DGKH, DGKZ, DLGAP1, DLGAP4, DLK1, DLX1, DLX2, DLX5, DNAH10, DNAH5, DNAI2, DNAI4, DNAJC12, DPEP1, DPH1, DPY19L1, DRAXIN, DSCAM, DSEL, DUSP5, EDN3, EFCAB5, EGR1, EGR3, EHD4, EIF4E3, ELFN1, ELOVL6, EMILIN3, EN1, EN2, ENOX1, ENPP2, ENTPD2, ENTPD3, ENTREP2, EPB41L2, EPHA3, EPHA8, EPHB1, EPHB2, EPHB3, ERMN, ETV1, EVX1, EYA1, EYS, FA2H, FAABTP, FADS1, FAM107A, FAM110A, FBLN7, FBXL12, FBXO2, FGF16, FGF8, FGFR1, FH, FIGN, FLT4, FOXD3, FOXG1, FOXP2, FRMPD2, FRRS1, FZD10, GAB1, GABRA5, GABRA6, GABRB3, GABRD, GAL, GALNT14, GALNT9, GATA2, GATA3, GBP1, GCH1, GCK, GDF11, GDPD5, GFRA4, GFRAL, GGH, GIGYF2, GJA3, GJC1, GLIPR1, GLRA1, GLUD2, GNRH1, GPR139, GPR153, GPR156, GPR179, GPR63, GRAP2, GREB1L, GRIN2B, GRM1, GRM4, HACD1, HAPLN2, HCRT, HMBOX1, HMGCLL1, HMGCS2, HMOX1, HMX3, HOATZ, HR, HRH3, HSD17B6, HSPB1, HYDIN, ID2, IFITM1, IFITM5, IGSF9B, IKZF1, IL10RA, IL1RAP, IL7R, IMPG2, INCENP, INTU, IP6K3, IQCJ, IRX4, ISL1, ISLR2, ISM1, ITGA4, ITGA8, ITGB3, ITPR1, KANK1, KCNJ3, KCNJ4, KCNJ6, KCNK16, KCNS2, KCTD12, KCTD15, KCTD8, KCTD9, KERA, KHDRBS3, KIFBP, KIT, KL, KLHL6, L3MBTL1, LAMA1, LAMB4, LARP6, LBH, LDHD, LHCGR, LHX6, LHX9, LINGO1, LINS1, LIPG, LMNTD1, LMX1A, LNX1, LONRF2, LPIN3, LRCH1, LRP4, LRRC55, LRRC9, LRRIQ1, LY75, MAL2, MAT1A, MATN1, MBL2, MBP, MEF2A, MEGF11, MEP1A, MET, MFRP, MFSD2A, MGAM, MGAT5B, MGLL, MMP28, MMRN1, MOSPD2, MOXD1, MPZ, MS4A12, MST1R, MSTN, MTMR9, MTTP, MTUS1, MUC5B, MYB, MYLK, MYO18B, MYO1D, MYOT, NCALD, NEFH, NEFM, NEURL1B, NEXN, NF2, NFASC, NGEF, NKD1, NKIRAS1, NKX1-1, NKX2-1, NKX6-2, NMBR, NME7, NOG, NPAS2, NPM3, NPS, NPSR1, NPTXR, NPY2R, NR1D1, NR2E1, NR2F1, NRAP, NRGN, NRN1L, NRP1, NRP2, NSMF, NTNG1, NTRK1, NWD2, NXPH2, NXPH3, OBSL1, OLFM1, OPCML, OPRD1, OPRM1, OSGIN2, OTOP1, PADI1, PARD3B, PATJ, PAX7, PDE1A, PDE5A, PDGFC, PDGFRL, PDIA5, PGR, PI15, PIK3R5, PITPNM2, PLCH1, PLCL2, PLD5, PLP1, PLPPR4, PLPPR5, PLS3, PLXNA2, PLXNB2, PMP2, POPDC3, PPEF1, PPIL6, PPL, PPP1R1B, PPP4R4, PRAM1, PRDM12, PRDM8, PRDX1, PRICKLE1, PRIMA1, PRKCQ, PRR16, PRR29, PRRG1, PSRC1, PTGS1, PTK2B, PTPDC1, PTPRR, QRICH2, RAB17, RAB36, RAB3B, RASAL1, RASD1, RASD2, RASL11B, RASSF6, RBFOX3, RBM20, RBP4, RERG, RET, RFTN1, RFX2, RGS12, RGS2, RHPN1, RIBC2, RIN3, RLN3, RNF43, ROBO3, RORB, RPE65, RPH3A, RPRM, RSPO3, RSPO4, S100A1, S100A10, S100B, SATB2, SCEL, SCN4B, SEC31B, SECISBP2L, SEMA3A, SEMA3B, SEMA3D, SERPING1, SERPINI1, SFRP5, SGK2, SH2D5, SH3BGRL2, SHH, SHISAL2A, SIGLEC1, SIX6, SLAMF8, SLC11A1, SLC12A2, SLC13A1, SLC16A5, SLC17A6, SLC17A8, SLC18A1, SLC18A2, SLC2A12, SLC30A3, SLC37A1, SLC6A12, SLC6A17, SLC6A4, SLC6A7, SLCO1C1, SLIT3, SLITRK3, SMAD4, SMURF1, SOD3, SPAG8, SPATA18, SPHKAP, SPSB4, SPTLC3, SRD5A2, SRL, SRXN1, SSPN, ST6GALNAC5, ST8SIA6, STAC2, STC1, STEAP4, STMND1, STXBP4, STXBP5L, SULF1, SYNJ2, SYT10, SYT13, SYT2, SYT7, SYT9, TAC1, TACR1, TAFA2, TBKBP1, TCF7L2, TEKT1, TEKT3, TENT5C, TESPA1, TEX55, TFAP2B, TGM5, THBS1, THSD7A, TIPE3, TLL2, TLX3, TMCC3, TMEM128, TMEM132A, TMEM200A, TMEM40, TNFRSF19, TP73, TPH2, TRAF3IP2, TRIM54, TRIM9, TRMT6, TSHZ2, TTBK2, TUBA1C, TYRP1, UGT8, UMODL1, USP31, VIL1, VIM, VSX2, VWA5B1, WASF1, WNT16, WNT2, WNT2B, WSCD2, XRRA1, YJEFN3, ZBTB7C, ZDHHC13, ZEB2, ZIC2, ZIC3, ZMAT4, ZNF398, ZNF474, ZNF831
Column: 12864_2023_9342_MOESM7_ESM.xlsx-DEGs_identified_in_RA_vs_RI-Unnamed_7
Caption: 1.7% located in the downstream of gene, and 18.2% located in the exon (Table **S7**)  Supplementary Material 7

Genes (194): ABI3BP, ADAMTS2, ADRA2A, ALDH3A2, ALOX5, ANKFN1, ANXA6, ARHGAP26, ARHGEF18, ARMH4, ARPP21, ARRDC2, ASB1, ASTN2, ATP1B1, AXIN1, BPIFB4, C1S, C2CD2, CACNA1E, CACNA1G, CAMK1G, CAMKK1, CAMTA1, CCDC146, CCDC170, CENPF, CFAP74, CHRNA2, CLCA2, CLYBL, CNTN4, COL26A1, CPD, CROCC, CUBN, DAB1, DBX2, DCP1A, DENND1A, DENND5B, DGKZ, DNM3, DOCK5, DSC1, DSCAM, DUSP5, EDN3, EEIG1, ELFN1, EN2, ENDOG, ENTPD3, EPHB1, EPHB2, ERMN, ETV1, FARP1, FBXL2, GALNT9, GDPD5, GFRA4, GIGYF2, GJC1, GLIPR1, GNG2, GPC1, GPR179, GPR26, GPR63, GRIN2B, GRK3, GRM4, HEG1, HMBOX1, HOXB2, HYDIN, IGSF9B, INCENP, ITGA8, ITGAV, ITPR1, JAZF1, JMJD1C, KANK4, KCNJ3, KHDRBS3, KIF1B, KIF25, KIFBP, KSR1, LHCGR, LRCH1, LRP4, LRRC3B, LRRC75A, LRRK1, LY75, MBP, MEGF11, MGAT5B, MGLL, MMS22L, MN1, MTCL2, MTMR9, MXRA7, MYO1D, NCALD, NECAB1, NEXN, NFASC, NKIRAS1, NME7, NR2F1, NR4A3, NTNG1, NTNG2, NTRK1, NWD2, NXPH3, OBSL1, OPCML, OPRD1, PADI1, PAPPA2, PATJ, PAX7, PBK, PDGFC, PDGFD, PDIA5, PDZD2, PHF7, PITPNM2, PLAT, PLP1, PLPPR5, PLXNA2, PLXNB2, PPARGC1A, PRDM12, PRICKLE1, PSKH1, PTCHD1, PTK2B, PTPN11, RAPGEF1, RBM20, RCN1, RET, RGS12, RHOU, RIN3, RLBP1, RPH3A, SASH1, SEL1L, SEMA3B, SH3BGRL2, SLBP, SLC18A2, SLC46A3, SLC7A1, SLC7A5, SLMAP, SMAD3, SMAD4, SOD3, SOX10, SOX11, SOX9, SRGAP3, ST8SIA6, STC1, STXBP4, SYNJ1, TCF7L2, TESK2, THSD7A, TLL2, TMCC3, TMEFF2, TMTC4, TPH2, TRIM2, TRIM9, UGT8, UMODL1, USP32, YPEL2, ZDHHC8, ZEB2, ZMAT4
Column: 12864_2023_9342_MOESM8_ESM.xlsx-Sheet1-Unnamed_5
Caption: level change of the GPR26 gene between RA and RD stage (Table 3, Table **S8**)  Supplementary Material 8

Genes (6): ACTB, GPR26, SLC18A2, SLC6A5, TPH2, VIPR1
Column: 12864_2023_9342_MOESM2_ESM.docx-0-Genes
Caption: Chromatograph Mass Spectrometer (LS-MS) detection within 24 h. Twenty-three neurotransmitter metabolites (shown in Table **S2**)  Supplementary Material 2

Paper: PMC10294383 (part 2 of 2)
